Source: Rummagene, which extracts columns of genes from supplementary tables. Genes are given as human symbols even where the study used another organism, and not in the table's order.

Genes (81): EBI3 PSAP SERPINE2 IL2 S100A8 PLAU ADAM15 ADAM9 TNFSF12 COL9A2 CCL14 IFNG IL16 CD40LG TGFB1 HRAS GPI CALCB ADAM12 IL15 TNF S100A9 CLCF1 IL1B NPNT HP HGF VEGFB F12 VIM JAG2 CLEC11A HSP90AA1 MFGE8 EFNA1 FGF13 ECM1 BTLA ARF1 ICAM2 FASLG MMP9 GNAS DKK1 FLT3LG CSF1 THBS1 SPP1 CALR SEMA7A LTB CP LAMA5 TIMP1 LTA ICAM3 TNFSF13B IL27 F13A1 FN1 CCL5 LY86 PKM BMP2 CCL8 ADAM28 TIMP2 IL18 B2M EFEMP2 LAMB1 IL1RN GDF11 GNAI2 VEGFA LRPAP1 LTF CD5L VCAN CD14 PSEN1
Column: CTM2-12-e689-s004.xlsx-4a_Cat-Unnamed_2
Caption: Supporting Information  Click here for additional data file

Genes (94): ITGA1 CACHD1 TLR9 CXCR3 IL6ST HFE PLAUR ITGA4 KCNA3 ITGB7 SLC40A1 TNFRSF13B CALCRL IL1RAP S1PR1 KIT TRAF3 SORL1 FAS TNFRSF1B ITGB1 ADCY9 EPHB6 IL18RAP CD3D RAMP1 TNFRSF13C CD4 ITGB2 NCSTN IFNGR1 TLR2 CCR4 CD247 C5AR1 TBXA2R TGFBR1 IFNGR2 PLSCR4 CCR5 SELP S1PR3 CD93 TNFRSF17 IL18R1 PTGDR ENG NOTCH2 AMFR IL1R2 ITGA3 CD79A TLR1 PLXNC1 CD63 TNFRSF25 TNFRSF1A MAG LRP11 TGFBR3 CHRM3 LRP1 CD40 SCN8A CSF1R CD47 CD44 ITGAL KLRD1 TNFRSF21 FGFR3 ITGAV ITGAM SCARB1 RET IL27RA ADRB2 TNFRSF14 IL2RB ACVR1B ADRB3 CXCR4 SCN5A SELL LRP5 IGF2R SORT1 TGFBR2 CD5 CD180 F2R S1PR5 FLT3 TLR4
Column: CTM2-12-e689-s004.xlsx-4a_Cat-Unnamed_3
Caption: Supporting Information  Click here for additional data file

Genes (113): PSAP NPPC IL1B EFNB1 LAMC1 EFNB3 CCL7 SAA1 VEGFB F8 HRAS RTN4 ADAM28 BTLA SEMA4B IL1RN LTF CCL3 TNFSF11 GNAS EGFL8 BMP4 IL2 B2M CD70 GPI LPL IFNG TNFSF13 LIN7C GZMB FASLG RARRES2 PPBP NRG1 HGF SPINT1 NID1 TIMP2 IL15 TGFB2 SELPLG ADAM15 LAMA4 CDH1 PLAU HBEGF TGFB1 ICAM3 CD40LG CSF1 CCL4 FN1 CD5L SPP1 COL9A2 CCL5 EFNB2 SEMA3G SERPINA1 SEMA7A VIM CCL19 GSTP1 PIGF CALR APP CLCF1 LYZ EBI3 TIMP1 ADAM9 WNT16 CCL27 IL12A ICAM1 COL1A2 PON2 CCL8 COL7A1 LRPAP1 IL16 THBS1 IGF1 VASP F13A1 LTA TNFSF9 CEL MFNG IL18 LAMB2 PGF EREG SERPINE2 PTDSS1 LTB TNFSF13B BMP6 ICAM2 IL1A VEGFC SEMA4D JAG2 LY86 PSEN1 IL10 VCAN GNAI2 FST VEGFA ADAM17 S100A8
Column: CTM2-12-e689-s004.xlsx-4c_Dog-Unnamed_2
Caption: Supporting Information  Click here for additional data file

Genes (131): CXCR2 TNFRSF13C ITGA5 ITGA7 CD27 TLR9 ESAM CCR2 PTPRM CD5 SELL MET NOTCH2 RPSA NRP2 ITGA1 IL2RB CD40 CCR10 PTPRF TNFRSF11A SORT1 CD74 CD72 IL27RA ITGA4 CD4 CD180 IL18R1 CD63 CXCR4 CD44 LRP11 TLR1 TGFBR2 CCRL2 UNC5B TGFBR3 CD53 IGF2R DCBLD2 TLR2 PTPRU ITGAM CD3G ITGA6 NRP1 TNFRSF14 ITGAV PLAUR TNFRSF17 PLXNB1 ITGB7 EPHB6 CD79A AMFR LRP1 GRIN2C PECAM1 IL1R1 NOTCH1 SCARB1 TNFRSF6B CCR7 S1PR4 ITGA2B TNFRSF13B CNTNAP1 F2R TNFRSF1B CD28 FLT1 TRAF3 ENG ERBB2 FAS ITGAE LRP5 FZD6 ITGB2 ERBB3 KCNJ15 CD48 ACVR2B HFE IFNGR1 TLR4 SORL1 ITGAL S1PR5 ADCY9 CD47 KLRG1 KLRD1 IL1R2 TRAF2 ITGB1 NCSTN CCR5 IGF1R IL12RB1 NPR2 PGRMC1 IL1RAP IL12RB2 TNFRSF1A ITGA9 BMPR2 SDC4 IL10RA MAG CSF1R C5AR1 ACVRL1 HTR2A IL6ST PLXNC1 JMJD6 ST14 S1PR1 PTGDR VTCN1 CD3D TFRC ABCA1 KDR IL2RG NCR3 LRP8 MRC2 LTBR
Column: CTM2-12-e689-s004.xlsx-4c_Dog-Unnamed_3
Caption: Supporting Information  Click here for additional data file

Genes (10): PKM F13A1 VIM BTLA VCAN LRPAP1 ICAM1 LY86 C3 COL11A1
Column: CTM2-12-e689-s004.xlsx-4d_Goat-Unnamed_2
Caption: Supporting Information  Click here for additional data file

Genes (8): ITGAL CD19 CD79A CD44 CD180 ITGA4 SORL1 ITGB1
Column: CTM2-12-e689-s004.xlsx-4d_Goat-Unnamed_3
Caption: Supporting Information  Click here for additional data file

Genes (122): C1QB VEGFC TNFSF8 CD70 TIMP2 RIMS2 TNFSF13B OSM ADAM15 RPS19 VASP C3 LTBP1 PLTP CD5L CD14 RTN4 PDGFA THBS1 ECM1 IL2 VIM ANGPTL3 F13A1 ANXA1 LY86 PIGF IL23A CCL2 EBI3 LAMA4 CSF1 IGFBP4 C1QA TGFB2 TNFSF12 GZMB ICAM4 FBLN1 FN1 B2M EFNB2 BMP7 CCL5 ITGB3BP PTMA APP GSTP1 CD40LG CXCL10 FASLG MFGE8 KITLG CCL8 CD55 LTBP3 PTDSS1 CCL4 COL4A6 GNAS SERPINC1 NRG2 CCL3 HGF CALR SEMA3C GNAI2 FARP2 CLCF1 SEMA4F QDPR JAG1 DEFB4B LAMC1 SEMA4D SELPLG IFNG ADAM9 TIMP1 HRAS ARF1 NRG1 LGALS3BP CAMP LTB RGMB C4B PDAP1 TNFSF13 WNT4 IBSP EFNA2 FGF10 EFNB1 IL1B APOE TNF IL18 FGF14 S100A9 LIN7C ICAM2 TGFB1 PSEN1 VEGFB S100A8 RIMS1 ICAM1 ADAM17 ADAM28 SEMA3G LRPAP1 EDA SORBS1 SERPING1 PLAU LPL SEMA7A EFEMP2 SEMA4A PSAP TNFSF14
Column: CTM2-12-e689-s004.xlsx-4e_Hamster-Unnamed_2
Caption: Supporting Information  Click here for additional data file

Genes (141): HFE TNFRSF8 NT5E LRP1 CD27 SORL1 CD53 PTGIR S1PR1 ITGA4 CACNA1C DYSF MRC2 SDC4 ITGA5 CD44 CSF1R EPHA6 CD46 ENG TLR9 IL12RB1 LRP6 PLXNC1 PLXND1 TGFBR3 ADCY9 ERBB4 ITGB2 ITGAV CD81 PLSCR4 LRP8 CD40 IGF2R EPHB6 ABCA1 FAS ACVR2A TFRC PLD2 EDA2R KLRD1 NCSTN KIT RTN4RL1 TNFRSF21 TGFBR2 ADCY1 FGFR1 SLC45A3 SELP CD47 TSHR IFNGR1 CCR6 ACVRL1 ITGAX BMPR2 CD48 CD74 ADCY7 ITGB4 SDC1 IL18RAP CD180 PECAM1 S1PR5 CCR10 CD63 SELL F2R ADRB2 NRP1 CD3D FLT1 IL27RA GPC1 LTBR ITGB6 S1PR3 ITGB1 CSPG4 IL2RG ITGA1 IL1RAP TGFBR1 TNFRSF12A TLR2 FPR1 JMJD6 TBXA2R ITGB5 CR1 CCR1 IL2RB TNFRSF1B LRP5 CD3G PLXNB2 EPHA7 PDGFRB VIPR1 C3AR1 CXCR2 CCR2 PLXNA2 IL2RA CCR5 CD72 TLR4 TRAF2 FZD6 NRP2 LIFR TNFRSF25 ITGA2B ITGA9 NOTCH1 LDLR TNFRSF13C SORT1 FPR2 ITGB7 MET NOTCH2 TRAF3 CD5 C5AR1 ITGA2 ITGAL PGRMC1 ITGAM CXCR4 CACHD1 BMPR1A ITGA6 TNFRSF13B IGF1R TNFRSF1A IL18R1
Column: CTM2-12-e689-s004.xlsx-4e_Hamster-Unnamed_3
Caption: Supporting Information  Click here for additional data file

Genes (94): NID1 GAS6 F13A1 TGFB1 VASP CCL3 CCL4 NCAM1 IL18 MFNG LYZ IL7 ANXA1 HLA-A VIM IL1B VEGFA CD70 LAMC1 LY86 P4HB PSEN1 COL4A4 PDGFC ARF1 ADAM15 COL4A3 ICAM2 SEMA7A ZG16B LTB PDGFD GNAI2 CXCL2 B2M LGALS3BP PNOC APP PTMA MFGE8 SCGB3A1 S100A9 HLA-B SPON2 ICAM3 TNFSF8 PKM PAPLN SERPING1 ICAM1 HGF GZMB LAMA5 VEGFB C1QA CD55 CCL5 PSAP SEMA4D VCAN SEMA3C PTGS2 CALR HLA-C CD14 CDH1 CD40LG SELPLG ICAM4 TNF HBEGF S100A8 FLT3LG SFTPD SPINT1 TIMP2 EREG FASLG EFNA5 BTLA EFNB1 SCT IL1RN TIMP1 TNFSF13B IL6 COL18A1 NAMPT RPS19 TNFSF10 IFNG SERPINA1 C1QB HLA-E
Column: CTM2-12-e689-s004.xlsx-4f_Human-Unnamed_2
Caption: Supporting Information  Click here for additional data file

Genes (102): CD9 LILRB2 IGF2R SELL LTBR TLR6 KLRD1 NOTCH4 CANX IL1R2 KLRG1 TLR1 VIPR1 CELSR1 OPRL1 CD44 ITGA6 MERTK NRP1 F2R TLR2 ITGAX CCR1 COL13A1 PDGFRB IL2RG CD180 AXL CD72 EPHA1 APLP2 TNFRSF8 PLD2 IFNGR1 C5AR1 ITGAE PLXNC1 CD247 KIR3DL1 SORT1 LRP1 LILRB1 CD82 SCARF1 CD74 ITGB2 INSR CD48 ITGB7 PLXNB2 S1PR1 CXCR2 CR1 FPR1 TNFRSF10A CD63 IL18R1 ADCY7 ITGB1 TGFBR3 IL18RAP CD27 CD93 PTGDR2 ITGAM TNFRSF13B TLR4 ITGAL IFNGR2 PTPRA HLA-F TNFRSF1B FLT3 IL7R KIR3DL2 NOTCH2 ADRB2 CD40 S1PR5 CD79A TNFRSF13C EPHB6 KIR2DL1 ERBB2 IL6ST MARCO KIR2DL3 IL6R NCSTN TRAF3 ST14 EPHA2 CD3D GPR162 KLRC2 SIRPA FAS CD3G CXCR4 TNFRSF21 KLRC1 LY96
Column: CTM2-12-e689-s004.xlsx-4f_Human-Unnamed_3
Caption: Supporting Information  Click here for additional data file

Genes (71): ADAM28 S100A9 FN1 LAMB2 NCAM1 VEGFB SELPLG COL11A1 IL7 PNOC ICAM4 NAMPT CLCF1 P4HB APP LTB LPL PLAU CD40LG TNFSF12 CALR S100A8 SEMA4C IFNG PSAP VCAN CCL3 OSM FLT3LG ICAM2 MFNG ANXA1 THBS1 HEBP1 TGFB1 HBEGF IL15 GNAI2 CCL5 ICAM3 RTN4 PTGS2 F13A1 TFPI BTLA SEMA4D CSF1 TIMP1 CXCL16 RPS19 GNAS LGALS3BP CD14 PF4 ADAM15 GZMB LYZ PTDSS1 ADM TNFSF14 B2M COL4A4 VEGFA ADAM23 SERPINA1 VIM FASLG HGF ICAM1 HLA-E LAMC1
Column: CTM2-12-e689-s004.xlsx-4g_Monkey-Unnamed_2
Caption: Supporting Information  Click here for additional data file

Genes (82): HFE FLT3 TGFBR3 ITGAM PTGIR CD63 C5AR1 PLXNB2 NGFR CD82 CD74 CD79A IFNGR1 IGF2R CD44 CCR5 TLR4 RPSA F2R IL2RG ITGB1 ITGAX IL2RA CXCR4 ITGA5 MRC2 FPR3 CD1B TLR1 TRAF3 CD247 TNFRSF14 IL2RB NRP2 INSR CCR1 LTBR OPRL1 VLDLR LRP1 PTGDR2 CD47 FPR1 SDC2 NOTCH2 FGFR1 S1PR5 IFNGR2 SELL CD40 CXCR6 PTGDR TLR2 TNFRSF21 CD93 ITGA4 TBXA2R IL6ST CD3G HLA-F ITGB2 ADCY7 GPR162 ITGB7 ITGA1 FAS TNFRSF1A S1PR1 ADCY9 IL7R PLAUR ITGAL SCARB1 NRP1 CD72 TNFRSF25 VANGL1 CSF1R CD3D CALCRL KLRD1 ITGA6
Column: CTM2-12-e689-s004.xlsx-4g_Monkey-Unnamed_3
Caption: Supporting Information  Click here for additional data file

Genes (49): CCL3 LRPAP1 C3 CD5L TNFSF12 ADAM15 PSAP HRAS IFNG CCL4 SELPLG ICAM2 LPL PKM CD55 BTLA C4B TGFB2 EFNB2 ADAM9 RPS19 CCL5 CXCL13 HP CALR VIM APOE CFH QRFP IL18 THBS1 FN1 TIMP2 APP FASLG C1QA F13A1 LY86 CXCL16 CD14 B2M CCL24 LTB LGALS3BP TGFB1 PF4 C1QB F10 GNAI2
Column: CTM2-12-e689-s004.xlsx-4h_Mouse-Unnamed_2
Caption: Supporting Information  Click here for additional data file

Genes (54): CCR1 ENG CD79A ITGA2 TNFRSF1A CD19 C5AR1 TNFRSF21 CR1 P2RY14 IFNGR2 CD48 CD47 ITGAM CD3D C3AR1 NCSTN SELL CD3G LRP1 PECAM1 PLAUR TGFBR1 CD74 IFNGR1 TLR2 HFE CD44 CXCR3 ITGA6 TBXA2R S1PR4 LTBR KLRD1 SELP SCARB1 IL18RAP CCR2 IL18R1 ITGB1 CD40 CD81 ITGB2 CD247 CXCR6 CD180 TNFRSF25 KLRC1 CD36 CD5 LDLR EDNRB S1PR1 CXCR5
Column: CTM2-12-e689-s004.xlsx-4h_Mouse-Unnamed_3
Caption: Supporting Information  Click here for additional data file

Genes (12): ADAM28 B2M C3 F10 PROK2 HBEGF EFNB2 SEMA4B IL16 BTLA MMP9 SELPLG
Column: CTM2-12-e689-s004.xlsx-4i_Pigeon-Unnamed_2
Caption: Supporting Information  Click here for additional data file

Genes (11): CD82 DCBLD2 ITGB2 CD4 CD81 CD247 PROKR1 CD9 ITGA4 PECAM1 CD3D
Column: CTM2-12-e689-s004.xlsx-4i_Pigeon-Unnamed_3
Caption: Supporting Information  Click here for additional data file

Genes (89): IGFBP4 TNF MFNG GPI SEMA6A PROS1 ADAM9 NTN4 INHBB B2M FST VEGFA GNAS C1QA PSEN1 GPC3 PLAU CD40LG LTB IFNG FN1 CD14 ADAM15 APP ADAM17 ITGB3BP SEMA4A PDGFC TNC SEMA4D PSAP S100A8 CCL21 APOB JAG1 ICAM3 ADAM23 ICAM1 CCL2 GNAI2 DKK2 CCL14 LPL LAMA4 ADAM12 TFPI TNFSF13 SEMA4B AHSG EFNB1 VEGFC IL1RN LGALS3BP PON2 LYZ CDH1 ANXA1 PKM TCTN1 ADAM10 IL1B PLTP LAMA2 ICAM2 MATN1 RARRES2 COL4A6 IL1A HGF LY86 IL7 NCAM1 SORBS1 S100A9 SEMA3F ADAM2 RGMB EFNB2 FARP2 CCL5 VIM HBEGF FASLG TNFSF14 TGFB2 VCAN IGF1 THBS1 PTDSS1
Column: CTM2-12-e689-s004.xlsx-4j_Rabbit-Unnamed_2
Caption: Supporting Information  Click here for additional data file

Genes (104): CD180 INSR CD44 VLDLR HTR2A FGFR2 IGF2R F3 ITGAM IFNGR2 TNFRSF1B LPAR3 ADRB2 IL36R TNFRSF17 OLR1 TGFBR1 ADCY9 ITGA2 LRP6 CD82 TLR2 TMEM67 PTPRA AMFR DCBLD2 EPHB4 ITGA3 ITGAV CCR7 NCSTN CCR1 AXL EPHA4 NRP2 NOTCH2 TRAF3 PLXNA4 ADCY7 TNFRSF13B ABCA1 DYSF KLRD1 ITGA1 FPR2 HFE PLXNB1 TNFRSF1A IL1RAP ACVR1B C5AR1 ITGAL SORT1 FPR1 ITGB5 TGFBR3 IGF1R ITGAE UNC5B ENG BMPR2 PLXND1 ACVR1 OPRM1 PLAUR SCARB1 PDGFRB TFRC CD74 IFNGR1 NT5E EPHB6 TLR4 ITGB2 ITGA4 ITGB4 CSPG4 IL1R2 IL7R PECAM1 ITGA5 ST14 MET SDC4 ACVR2A ITGB7 LTBR SELL ITGA6 CMKLR1 F2R NRP1 ITGB1 ITGAX TGFBR2 LRP8 DCC CCR10 TNFRSF21 TLR1 PTPRZ1 ROBO4 LDLR CD36
Column: CTM2-12-e689-s004.xlsx-4j_Rabbit-Unnamed_3
Caption: Supporting Information  Click here for additional data file

Genes (54): BTLA TIMP1 IL18 B2M MFNG LTB F13A1 LAMB3 ADAM28 SPP1 CAMP ICAM1 A2M GNAS THBS1 SERPINE1 CD40LG LAMC1 S100A9 FBLN2 IL16 CALR SORBS1 CCL5 ADAM12 TIMP2 IL23A PLAU PSAP TNF TGM2 HMGB1 TNFSF13B VCAN IL1B ICAM3 SELPLG COL7A1 LTF ADAM17 APP CD5L OSM IL10 VEGFA IL1A CSF3 CXCL16 HBEGF CD14 C3 IFNG S100A8 GPI
Column: CTM2-12-e689-s004.xlsx-4k_Tiger-Unnamed_2
Caption: Supporting Information  Click here for additional data file

Genes (60): LRP1 ITGA4 CD4 CD47 PTGDR IL10RA CD74 CD3G S1PR1 CSF3R TRAF3 ITGAM ITGA5 THBD LRP11 CD9 SDC1 TNFRSF1B ITGB3 CD48 TLR4 IL18RAP ITGAV PLAUR SELP IL6ST ITGB1 CXCR6 NCSTN TNFRSF1A IL23R CD5 ITGAL ITGA2B FPR2 AMFR CD19 NRP2 CD40 ITGA1 KCNA3 IL18R1 ADCY9 IFNGR2 CD82 NOTCH2 IL1RAP IFNGR1 IGF2R TNFRSF17 TNFRSF13C CD247 CD81 CD63 KLRD1 CD3D ADCY7 IL2RG ITGB2 TFRC
Column: CTM2-12-e689-s004.xlsx-4k_Tiger-Unnamed_3
Caption: Supporting Information  Click here for additional data file

Genes (33): MFNG CALR SORBS1 TFPI ADAM15 ADAM9 PSEN1 PLG FGF4 RELN COL5A1 NPNT TNC CFH SYTL3 COL4A6 FASLG AGT MMP9 TCN2 PLAU LRPAP1 GNAS CD40LG SELPLG FGF7 PDAP1 VEGFD COL4A1 LIPH MATN1 EFNA4 SERPINC1
Column: CTM2-12-e689-s004.xlsx-4l_Zebrafish-Unnamed_2
Caption: Supporting Information  Click here for additional data file

Genes (22): SELL PDGFRB NRP1 SELE LRP2 ITGB2 ITGA8 LRP8 NT5E LPAR4 SDC2 EPHA3 NRXN1 ITGAV CRHR1 PLGRKT ITGA5 NOTCH2 TNFRSF1A SDC4 ITGA1 SORL1
Column: CTM2-12-e689-s004.xlsx-4l_Zebrafish-Unnamed_3
Caption: Supporting Information  Click here for additional data file

Genes (12): CD40LG LRPAP1 FASLG PSEN1 IFNG PSAP LY86 IL1B THBS1 VIM GNAI2 GNAS
Column: CTM2-12-e689-s004.xlsx-4n-Unnamed_2
Caption: Supporting Information  Click here for additional data file

Genes (18): S1PR1 TNFRSF1A IL1RAP TRAF3 ITGB1 ITGB2 ITGAM SORL1 IFNGR1 C5AR1 FAS NOTCH2 SORT1 CD40 ADCY9 CD180 ITGA6 CD44
Column: CTM2-12-e689-s004.xlsx-4n-Unnamed_3
Caption: Supporting Information  Click here for additional data file

Genes (197): PURB PIAS1 ZNF414 NFYB MEF2C ID2 FOXN2 ZNF624 BCL6B HES1 LCOR SRF CTCF ELF1 NME2 NR3C1 JARID2 SFPQ FOS ZNF394 YBX3 MAX LRRFIP1 PRDM2 ELF2 CCDC88A SP100 HIVEP1 RELA ZNF865 TMF1 ZBED5 GPBP1 MLX ZNF655 ZNF217 ZNF511 CEBPD PHB1 ZNF326 FOSL2 CUX1 BATF3 JUNB ZNF654 MIER1 USF2 SMARCC1 TTF1 KLF3 DDIT3 RLF HHEX IRF3 HIF1A IRF7 ZKSCAN1 CSDE1 BAZ2B CDC5L ARID4A ZNFX1 GTF3A MXI1 NFE2L2 ARID5B IKZF1 MBD2 HMGXB4 BATF TFAM ZEB1 PIAS4 ZNF292 IRF2 TP53 NR4A1 TCF7L2 ZNF148 CEBPB HMG20B NCOR1 ZNF24 REST ETV3 IRF8 STAT2 FLI1 LYAR ATF6B DMRTC2 ZBTB38 PBRM1 RARA JAZF1 PIAS3 KMT2C ZNF518A NFE2 TERF1 RELB RERE MAZ ZBTB11 RBPJ MLLT10 ELF3 BACH1 PRDM1 RCOR1 IRF1 YBX1 KHSRP PLEK PARP12 NR1H3 CEBPZ SMAD2 ZFP36L1 KLF2 BBX ZNF787 ZNF609 STAT5B TOX4 NCOA1 ZBTB7A PBX2 STAT5A ARID4B NFE2L1 YY1 SP1 TSC22D3 TRPS1 UBTF KLF4 THYN1 HMGB2 RUNX1 CARHSP1 ZNF175 SUB1 SON MXD1 LRRFIP2 GPBP1L1 XBP1 NR1H2 BCLAF1 RFXANK ARID3A SMARCE1 HOPX E2F3 ZNF236 CNBP ATF4 REL RARG STAT3 PREB POU2F2 BCL6 GFI1B SP3 ARID5A JUND AFF1 JUN TSC22D4 STAT1 DNAJC2 ZNF644 HLX ADNP2 HES4 MEF2A THAP12 ZNF277 IKZF5 TCF25 AFF4 MXD4 SPI1 HBP1 CREBRF ZEB2 KLF6 MYC ZNF467 ETS2 THAP5 ARID2 LTF EGR1 POU2F1
Column: CTM2-12-e689-s010.xlsx-8a_Cat-Cat_DCs_linkList_0_01
Caption: Supporting Information  Click here for additional data file

Genes (349): ZNF512B NFKB2 CNBP ATF1 SMAD6 ZNF200 ZBTB48 IKZF1 EGR1 TSC22D1 ARID5A RERE SLC2A4RG GPBP1 ZNF280D AKNA NFYB HIVEP1 SP1 NFATC3 CREBL2 ZNF414 MLLT10 ZBTB2 CREBRF CREM ZNF770 ARID4A CEBPB ZNF148 HBP1 GLMP ZNF518A NR4A1 ZNF687 HHEX HMGB2 RFX1 SMARCC2 STAT2 GTF3A ZNF609 ZFP36L2 JDP2 ZBTB1 RCOR1 RFXANK FOXO3 RELB AHR ZFHX3 ZNF384 BBX ZBTB7B HMBOX1 CARHSP1 DBP NR1H2 TCF3 STAT1 TFAM NFE2 MITF IRF1 PBX2 AEBP2 TFCP2 ZKSCAN1 FOXK1 ZNF281 ZBTB11 LRRFIP1 FOXP1 MBD4 TERF2 ZNF407 ATF2 SP110 ZNF655 ZNF789 ZBTB7A ADNP2 KMT2C ZBTB41 STAT6 PPARD NCOA1 SMAD2 MYC IRF5 CSDE1 CREB3 SPI1 VEZF1 HINFP MTA1 ZNF358 JARID2 THRA STAT3 RELA POU2F2 ZNF644 MBD2 KLF6 ZNF615 ZNF335 SP100 BHLHE40 NCOR1 HOPX NFYC ZEB2 PLEK NFE2L2 ZBTB33 TSC22D4 MIER1 CTCF MXD1 HMGA1 ARID3A MGA NFIC ZNF394 FOSL2 HMGB1 RARA BCL6 JUN BATF3 FOSB ADNP E2F3 NFAT5 ZNF692 CAPN15 ZBTB38 ZNF354C SMARCE1 FOXN2 MYSM1 BAZ2B YEATS4 IRF3 GPBP1L1 ZBED5 SP3 ZNF362 ZNF654 HSF1 RBPJ ZNF24 ZNF646 MBD1 ZNF444 ARID4B ZNF628 USF2 CAMTA1 ZNF32 SFPQ CAMTA2 ZBTB21 NKX3-1 MAX NR3C1 RFX5 ZNF445 NR1H3 ZNF263 ZNFX1 BAZ2A LTF ZNF143 SREBF1 MTF1 PMS1 ZFP62 TERF1 LYAR ARID5B YBX3 AFF1 ETS2 FOS ETV6 TMF1 GZF1 ATF6 MAFB TADA2A BACH1 CDC5L MIS18BP1 USF3 XPA RCOR3 AFF3 ELF1 ELK4 ZMIZ1 PURA GATAD2A PAXBP1 ZNF639 ATMIN IRF4 REL TAX1BP1 PBRM1 JUNB THAP1 SETDB2 PIAS1 THAP4 MXI1 REST LCORL KLF11 ZFP90 PIAS4 E4F1 ZNF800 SNAPC4 HLX PHTF1 JUND NFIL3 SETDB1 GCFC2 KLF3 YY1 THAP5 HIVEP3 TOX4 ZMIZ2 ZNF622 ZBTB4 E2F2 CCDC88A GTF2I ZNF783 MEF2A PLAGL2 PIAS3 ELF2 ZNF354A STAT5B ZNF250 UBP1 ZNF296 NKRF MEF2C ZNF740 HMG20A TP53 TADA2B SNAI1 ZNF79 THAP6 ZNF410 AFF4 ZNF184 ZBTB35 HIF1A LCOR PRDM2 SUB1 ZNF689 MECP2 HMGXB4 TSC22D2 NFXL1 KHSRP DNAJC1 TCF4 ATF4 L3MBTL1 ZNF710 ZNF385A BCLAF1 SSRP1 MLX NFKB1 UBTF ZNF618 GFI1 VDR ZGPAT TBX19 NR2C1 TCF7L2 ZNF236 ZNF326 TTF1 ZNF7 CUX1 TCF25 CEBPZ ZNF318 RLF RREB1 FIZ1 TET2 ZBTB24 CREB1 POU2F1 FOXJ3 NCOR2 MTA2 SMARCC1 GLI4 NME2 ZNF146 ZNF292 LRRFIP2 AHCTF1 ARID2 DDIT3 CDIP1 ZNF517 THAP12 SMAD4 FLI1 DNAJC2 SP4 PHB1 ARID1A ETV2 ZNF207 IRF2 ZNF511 ZNF277 ZNF217 ZNF706 NFE2L1 TFDP2 L3MBTL3 TRPS1 ZNF248 ARID1B TFEC RARG TCF12 PPARG SP140 RUNX1 MYNN
Column: CTM2-12-e689-s010.xlsx-8b_Dog-Dog_DCs_linkList_0_01
Caption: Supporting Information  Click here for additional data file

Genes (29): FLI1 LCOR ETV6 JUN MGA FOSB PAX5 HHEX FOXO1 YBX3 PLEK BHLHE40 NFE2L3 HIVEP1 ZEB2 DDIT3 ZBTB38 SUB1 ARID5B TCF7L2 FOS HMGXB4 PBRM1 PIAS1 TFAM ATF3 CCDC88A MEF2A RBPJ
Column: CTM2-12-e689-s010.xlsx-8c_Goat-Goat_T_cells_linkList_0_01
Caption: Supporting Information  Click here for additional data file

Genes (456): ROCK2 MIF GLB1 UBE2H TARS1 MTSS1 RO60 DNAJC3 TET1 HDLBP R3HDM2 SNRNP48 DDX27 SLC25A24 CDKN1B AKIRIN2 SMAP2 SNX10 CANX SEC61A1 RBPJ HSP90AA1 ACTG1 ME2 WDR33 OGDH TNFRSF1B ETV6 NDUFA1 OSBPL8 ZC3H13 EIF4A2 MYO1G NFE2L3 PHF2 HSPH1 CSF2RA NDUFA8 CETN3 CCDC66 OXA1L PIH1D1 PSMA3 MPHOSPH8 PCGF5 NDUFS6 SUPT6H MAP4K4 ZBTB38 HEATR1 COA1 S100A8 FAM13B EIF3H PAGR1 FYB1 FDPS CCPG1 DENND4A PPP4R3B CD163 MFSD11 ITGB1 PHAX FER NCOA2 ZMAT2 BTK FOSB SGK1 SLBP SIRT2 CXCL10 FOS C3 NFKBID BCAS3 SEPTIN2 FKBP11 LMO2 CWC25 MYO9B NUAK2 GRB2 DHRS9 TUBA1B VPS26C CTSC MDM2 SLC2A3 VPS41 PARP9 TEP1 PDCD4 STK10 BRWD3 PRPF3 MRE11 CST3 GBP2 LGALS1 KNOP1 TBK1 HSP90B1 SEC23IP RPS6KA3 PABPC1 PSMB7 B4GALT1 FAM117B CUEDC2 BANK1 MYO9A HSP90AB1 CAPZA2 AHNAK NDUFA12 ZEB2 ATAD2 BIN1 BCLAF3 CCDC50 ACSL5 PDE4B TPM4 USP1 PIK3AP1 NIFK SHTN1 SNW1 REV3L ACSL1 HCK TIAM1 IFIT3 RAPGEF2 ZFP36 HHEX SAMD9 TFAM EVI5 FTH1 EIF4G1 COPS2 SLK RANBP1 BDP1 VPS13C GLIPR1 SLC30A1 AP2S1 PFDN1 LONP2 OAS1 EIF5B S100A4 STIM1 HIVEP1 SYK MDN1 CCDC43 CNOT1 GADD45B ACTR2 CHD1L INO80 ALCAM HMGCR LACTB PCF11 CD44 MEF2A EPB41 GOLGA4 SPTLC2 CD74 FUCA1 DCAF1 ISG15 CEP170 CALM2 SPCS3 PPIG TRIT1 MRPS5 RPS18 GADD45A PLXNC1 SEL1L CTSS EMC7 WHAMM ARID5B DTX3L NSFL1C MARS1 MTPN MCL1 DHDDS KRR1 PAX5 RTF1 TRAPPC11 RGS10 DKC1 NEMF ACBD3 GRK3 SUPT16H LAMP2 RIT1 R3HDM1 CIB1 FAF1 TOMM70 VAV1 NDUFS5 ARAP2 SAMSN1 MGA FGL2 LCOR EPRS1 ARSB VPS13D AHCY RALGPS2 CALR KHDRBS1 SORL1 ATP2B1 H2AZ2 NOLC1 ARPC1B SLC39A6 CHMP2B NARS2 CEP350 NFKBIZ MGST3 NDUFB6 VAV3 HSPA5 NCF4 PTPN6 CD2AP ASH1L TSC1 AP1G1 DEK SERPINB1 CLEC3B DDIT3 DNAJC7 DENND5A SENP7 LY86 PCYT1A VARS1 COTL1 TDRD3 THRAP3 TGS1 PLEK TEC LARS1 ARPC4 MX1 KRAS RNF19A PNPLA8 BAG6 WASHC4 CORO1A GPX1 NFKBIA NAAA TTC17 RAB39A MDH2 CHD6 BRD8 MACROH2A1 FCN1 SETX ALAS1 VIM SYNE1 FGR ESF1 YWHAG MPHOSPH9 DNAH7 IDO1 IDI1 RPLP0 VPS26A SLC20A1 TAOK3 RNGTT SNRPB2 ATP1A1 LCP1 IQGAP2 NSUN2 MOV10 LAP3 TM9SF3 SSR4 CHI3L1 PCM1 SDF2L1 ARCN1 BTBD8 PDIA5 RIGI SYNCRIP SNRNP200 ATF3 DYNC1H1 RPS20 ATIC TANGO2 RACK1 CYTH1 RUFY3 EMP3 LAS1L NEBL ARHGAP6 SLC7A7 EEA1 FERMT3 RRBP1 TIMP1 THOC7 UTP25 KMT5A HMGXB4 PFKP WDR70 MRTFB TCF7L2 JAK2 FOXO1 CNDP2 ZDHHC20 SLC35B2 IFI35 CLK4 ANXA1 NDUFS4 MTDH ESCO1 EMP1 FCHO2 WASL ACTB DIS3 PIM3 PTPN2 JUN EMC2 LYN PLAC8 CDK5RAP2 NAT10 GTPBP4 CORO1C PIAS1 OTUD4 HSPB1 MUL1 CSRP1 GPATCH1 PSMD7 IFI30 TKT YBX3 CAPN7 PBRM1 VPS36 SAR1A PIP5K1B SUB1 TRAM1 CEP83 TCOF1 TREML2 EIF1AX RBBP8 ADGRG5 SAMHD1 SLC43A3 VRK2 RFC1 PAK1 PPP2R3C RPL36A MSMO1 CWC27 PPIB QTRT1 HSPD1 BHLHE40 ITSN1 TALDO1 ITGAL NIBAN1 NMD3 MS4A1 TLK2 SNX3 UTP18 H1-4 EML4 MRPS11 SAT1 USP8 IFI6 STX7 SETD5 CCT2 PUDP PARP1 HERC4 KMT5B LRRCC1 AKR1A1 ANP32E CASP8AP2 CCDC88A TRNT1 SDAD1 GGA3 FLI1 GAN PADI2 HLA-DRA LRPAP1 ALMS1 LRRK1 AIF1 VIRMA F13A1 XPO1 ITGA4 MS4A8 UXT DUSP1 SHFL CCDC186 ANXA3 PDIA3 SWAP70 SASH3
Column: CTM2-12-e689-s010.xlsx-8c_Goat-Unnamed_1
Caption: Supporting Information  Click here for additional data file

Genes (326): NR4A1 CDC5L NR3C2 NR3C1 FOXO1 THAP7 UBP1 ZNF518A ZBTB2 IRF9 ZNF296 RFX1 ZNF281 ZNF274 SMARCE1 FIZ1 MAX ELF1 IRF1 MIDEAS HOPX TCF7L2 ZNF800 KLF6 IRF7 MEF2C ZNF407 JDP2 STAT1 GRHL1 CREB1 STAT2 SMAD3 CEBPZ TFE3 KLF12 NR6A1 SFPQ ZNF148 GTF3A HMBOX1 GPBP1L1 NCOA1 YBX3 SMARCC2 GABPB2 FOSL2 MBD3 SOX13 ZBTB18 HMGB2 ZFP91 FOXK2 CEBPD HMGXB3 LYL1 TCF19 NFYB JUNB CREBRF ZBTB7A ZNF775 MITF NFKB1 BHLHE40 SMAD2 RUNX2 MEIS3 SP2 ZBTB7B TCF4 CSDE1 KLF3 FOXO3 ETS2 PARP12 JUN DNAJC1 SSRP1 ZNF821 RARG RFX5 ZBTB11 MAF1 SREBF2 POU2F1 SP4 ATF2 FOXP1 ZNF652 ZNF18 ZNF511 ZNF398 HHEX ATF4 ADNP ZNF664 CDIP1 BBX NR1H3 NFE2 ZFP36L1 TTF1 ZBTB16 AEBP2 NFKB2 ETV6 GLMP JUND PIAS1 PLAGL2 ZNF706 HIVEP2 PHTF1 FOXK1 ZXDC ZGPAT ZHX3 MAFK NFE2L2 ZNF770 MTA3 FOXP4 CREBL2 TFEB FOXN3 ZNF710 NFATC1 PLEK CENPX JARID2 ZNF146 PBX4 MLXIP HES1 TERF1 SON NFE2L1 GABPB1 NFATC3 SMARCC1 MTF1 KMT2C TFEC MNT CREBZF AHR DMTF1 REL MIER1 ARID4A CCDC88A ZFX RERE AFF1 TFDP1 MEF2A NFYC LYAR THAP12 MECP2 ZNF326 RARA HMG20A PKNOX1 ZNF467 NR2C2 FOXN2 MTA1 BLZF1 SUB1 TET2 DNAJC2 GPBP1 ZFAT MGA HIVEP1 ID2 ZNF76 IRF2 UBTF NCOR1 YY1 TFB1M PURA ZNFX1 RBPJ THAP3 RXRB NRF1 PIAS2 NR1H2 CUX1 BCL11A LRRFIP2 HIF1A IRF5 TMF1 ZNF771 TSC22D2 FOSB MBD2 VEZF1 ZNF654 MXI1 ZNF608 RFX2 KLF16 CARHSP1 CC2D1A NFAT5 MIER3 IKZF5 HMG20B SRF ZNF24 MLX SPI1 SREBF1 ATF1 ERF NFIL3 ZNF207 HES6 PBRM1 NFRKB MXD1 ZBTB24 RXRA ZNF292 NSD2 SMARCAL1 HLX ZSCAN26 CNBP ELK3 CLOCK CBFB ZBTB35 E2F2 PAXBP1 SP1 IRF8 ZNF212 ZBED4 ARNT ARID1B STAT3 NFIA ZBTB1 RFX7 PLSCR1 ZBTB38 FLI1 L3MBTL3 IKZF1 BAZ2A SMAD4 CAMTA2 MLLT10 ZFHX3 ZNF574 ARID5B GMEB2 KLF4 AFF4 LCORL ARID3B ZHX2 ZNF592 GATAD2B ESRRA TP53 PIAS4 ATF3 AHCTF1 TOX4 ARID3A PRDM4 KLF2 MEF2D ZEB2 SMAD1 PHB1 LITAF ZNF277 CREB3 YEATS4 ARID4B MYNN LRRFIP1 MYSM1 POU2F2 SETDB1 KLF7 BCL6 EGR1 E2F3 NCOR2 CREB5 CREB3L2 MXD4 ZBTB4 ATF6 ZNF609 FOXJ2 USF1 BACH1 ZNF143 TCF25 HMGA1 TSHZ1 ARID2 FOS PRDM2 MAFG USF2 MESP1 CTCF BCLAF1 AKNA KLF10 STAT6 ZNF182 IRF3 HBP1
Column: CTM2-12-e689-s010.xlsx-8d_Hamster-Hamster_DCs_linkList_0_01
Caption: Supporting Information  Click here for additional data file

Genes (47): TCF4 SUB1 CCDC88A YBX3 LYL1 JUN YEATS4 BCL11A HMGB1 PLEK YBX1 SPI1 KLF4 FOS MIS18BP1 TFEC ID1 ID2 LYAR HMGB2 HHEX XBP1 ZBTB38 ATF3 MAFB SOX4 IRF8 KLF10 CAMTA1 CEBPA DNAJC1 BATF3 IRF5 ARID3A MEF2C SPIB ETS2 PREB HMGA1 POU2F2 ATF5 ZFHX3 ZNF706 CEBPD AFF3 SSRP1 PHB1
Column: CTM2-12-e689-s010.xlsx-8e_Human-Human_DCs_linkList_0_01
Caption: Supporting Information  Click here for additional data file

Genes (1017): IL13RA1 PPP4C RNASEH2C ATP6AP1 RPAP2 SGK1 EAF2 LY86 SLAMF7 SLIRP MYOF IPO5 TRAPPC4 SPCS3 ETHE1 GPKOW HYOU1 NUDT1 S100A10 ADAM28 DNAJC3 PF4 BLCAP SRP54 CKLF SNRPE RPA3 COX7B C12orf75 WDR83OS EIF5A KDELR2 CCL5 COX17 RRBP1 WDFY4 LILRB2 TXNDC11 PRDX6 TCL1A MS4A6A CYC1 CDK6 MRPL51 RPL15 PSTPIP2 PREB AP2S1 LYN PARK7 ST6GALNAC4 STX3 TXN2 ACADM PDIA4 PDLIM1 TRMT112 TMEM59 SLC52A2 ACRBP NHP2 SPTSSA CRIP1 LUZP1 ADK UCHL5 LAGE3 SERBP1 SEC11A ATF3 TMEM14C MRPL48 GADD45GIP1 GCA NDUFAF4 BCKDK BUB3 FTL CXCL8 LMAN2 APP CMSS1 SLC7A7 PSMD7 HSDL2 LSP1 MPZL1 CTNND1 SLC43A3 CTSC HSPD1 CORO1C TUBA1B NCOA3 ITGB1 AKR1A1 TMEM154 NAMPT MRPL27 ZNF706 COPZ1 PSMD14 SNRPD3 EZH2 FARSA ERP44 SPIB LY96 PRDX2 CCL3 COA4 BATF3 ATAD2 ECH1 LPCAT2 RUVBL2 PTGES3 KLRF1 NCF1 SERF2 VKORC1 SMCO4 TPM4 LARP1B CD1D ACTB MS4A7 NAA50 MRPL34 HLA-DPB1 NDUFA6 PPP1R14A TIMM50 IGSF6 CHCHD2 VOPP1 SPCS2 ALOX5AP WDR18 MRPL21 UBE2G1 RAB32 RER1 SDHB MYL6 EIF2S2 CAPG VIM ID2 DEF8 TRADD SNU13 GSTO1 NUCB2 PRDX3 TPRKB ZMPSTE24 SEMA4A ADI1 PHB1 LGMN LAT2 CD8A LDHB OSTC IL2RB IFITM3 POP7 CYBA HVCN1 CCDC167 ANAPC11 S100A9 SWI5 KPNA2 UFM1 MZB1 UCP2 LIMS1 SHMT2 ATP6V1F ISOC2 ZFHX3 HLA-DMA STT3A RTN3 COMT ANP32A XRCC5 MYOM2 TMEM205 MT-CO1 HHEX EIF3M REEP5 TIMM13 PSMG2 DECR1 BANF1 P2RX1 TUBA1C RPN1 COMMD5 GGCT LMO2 HMOX1 PSAP AHSA1 SND1 BCL11A OAS1 HMGB1 SLC25A6 SEL1L COX6B1 CTSH PDCD5 CCSER1 SCRN1 FCER1A KLRB1 GAS6 MT-CO2 PUF60 UQCRQ PLK2 PGAM1 FBP1 CKAP5 MFF ACTG1 HLA-DQB1 NOP10 TXNDC9 EIF4A3 GMPPA TGFBI ENO1 ATF5 HLA-DOA SNRNP25 CD320 FCGRT FCN1 TYROBP MT-ATP8 LYL1 LRRC25 GUCD1 PMVK FABP5 MRPL37 SRP9 HSPA1A IFT25 EIF2B3 ACAT1 HADH RGS2 SNRPB2 TIMP1 MRPS14 TNFAIP3 OAZ1 SNRPG FUNDC2 MRPL18 TIGIT HCK TMX1 DERL3 AIF1 CCDC50 NIPSNAP3A PPA1 SHTN1 NUDT21 ALG2 RNF144B LILRB4 EIF4EBP1 COMMD3 EIF2S1 SERPINB8 MT-ND5 TMEM156 ANP32E EXOSC7 RPLP0 FKBP3 GOPC RBBP8 TUBB4B PLXNB2 CD300E PRMT1 AKR7A2 PHPT1 GAR1 GZMH HMGN3 PARP1 SYK BRI3BP DUT CCDC88A CFP SSR2 GOLIM4 ARHGAP21 EDEM2 PSMB1 RABAC1 SDF4 FDPS CACYBP PEBP1 PECAM1 IDH2 RHOB FH CISD1 PSMC4 CCS LYZ SLC25A5 RBX1 MARCKS PSMB4 TMBIM6 KCTD12 PYCARD LST1 TBC1D9 MRPS18C GLRX IGFBP7 SERP1 CCT7 NAGK MIF4GD TRAF4 PTGDS CISD2 SCIMP SDF2L1 GPR183 AHCY KIF20B CBX5 NDUFV2 HSPA5 CTTNBP2NL POU2F2 MED8 HERPUD1 PSMD10 MT2A SLBP HLA-DRA GZMB FCGR2B PBDC1 BOLA3 CYCS MRPS15 PPM1G YEATS4 IMPDH2 ANXA5 GAPT KLF4 RNASE6 TFEC ALG3 JAML RGS18 SOX4 CCL4 ARID3A ETS2 CEBPD EBP POLR2H MGAT1 ABRACL TM9SF2 UBE2J1 NDUFAF3 OTUD1 TNFSF13B YWHAQ PSMD2 SEC11C SRPRB COXFA4 NPC2 NDUFA11 YBX1 ZNHIT3 TXN RAB8A MGST3 COPE SNRPF YIF1B ANXA4 KGD4 ITGA4 ADGRE2 SEC61A1 MRPS11 LSM4 GADD45A ARL6IP1 TMSB4X MRPL47 CD68 IKBIP DNAJC25 BCL2A1 CLEC7A EEF1E1 RAC2 CARD19 CRELD2 FKBP2 TALDO1 DOK2 MTDH CCDC47 ARFGAP3 PLCG2 CD93 CDK4 FKBP11 POP5 NOPCHAP1 BCCIP NCAPD3 MGST2 CCT8 ARF1 TCP1 PSMA5 TIMM17A CALM2 HNRNPA2B1 ALCAM PHACTR1 SLC25A3 MDH2 NCF2 HINT2 LAMP5 PA2G4 TMEM208 TRAM1 PDHB CXXC5 PSMD4 YBX3 SRM LGALS1 MIF HLA-DOB TRIB1 FCER1G CPPED1 DUSP22 PTMA FUCA2 JCHAIN STX10 SMIM14 UQCRC2 COTL1 PSMA3 MTHFD2 NUS1 TPI1 UTP14A PSMC2 ALOX5 PNP LSM5 ORAI2 PDIA6 DENND5B SAR1B PSMA7 CD27 HDLBP VDAC1 COX8A SRP72 AFF3 HDGF DDX49 ITM2C MRPS7 ISG15 PSMB5 ALDH2 ISCU DNAJC1 CDC123 DNAJC15 NDUFC1 DTYMK CCT2 PSMA2 ITGAX LSM3 PSMB2 JUN TMEM147 PCMT1 NDUFA9 GSN PILRA RPS19BP1 RETN NME1 SSX2IP UQCRFS1 TIMM10 MYO1E LGALS3 NDUFAB1 TMSB10 SEL1L3 EMC7 DST CCDC18 NKG7 NPM1 PSMD12 KLRD1 TNFRSF1B PSMB8 PSMD1 TBC1D13 DCTPP1 PDE4B CYBB ENTPD1 IRF8 KCNK6 POLR2E SLC1A5 HSPA8 PLAUR IRAK3 PDCL3 TUBB CLEC12A ACO2 UQCRH LDHA CEP290 HMGA1 PRELID1 PPIF COX6A1 VDAC3 PRDX1 MT-ND1 CORO1A CLPTM1L MYDGF HLA-DRB1 ATP6V0E1 UBL5 AIFM1 MX1 ID1 TMED2 PSME2 KIF22 UBE2N ERN1 MCFD2 SLC25A29 FCGR3A HMBS UBE2L3 COX5B SLC61A1 CST3 LMAN1 TNF MPC1 CYB561A3 KYNU S100A8 SWAP70 HLA-DQA1 SNRPD1 BANK1 MRPS26 ARF4 VPS29 FBXL15 BCL7A EDF1 BASP1 DDT DNAJB11 ADRM1 P4HB RHOQ CMC2 GNG7 COA3 HDAC9 DBI NUDT16 PHC2 GLRX5 EXOSC8 MPG GSPT1 ANXA2 NDUFB10 HPRT1 HNRNPAB ATP6V0B PSMG3 MRPL22 MAGOHB FGFBP2 DYNLL1 MCTS1 AURKAIP1 TIMM8B ODC1 RPL26L1 PSMB6 SCO2 RGS1 NPM3 LRRK2 PRDX4 SLC35B1 BZW2 SF3B6 MRPL3 COPB2 GALNT2 CPVL ATRAID HAVCR2 NDUFC2 PDIA3 RPN2 CLINT1 LAP3 ZFAND6 PARVB SNF8 TTN NDUFS7 HMGB2 ARPC2 MRPL12 TYMP TMPO IRF5 MLEC NDUFB6 TRAPPC3 IGF2BP2 MRPL11 POLE4 HSPA9 EXOSC5 CD1C CTSS TMEM258 PFN1 IER3IP1 LBR STIP1 SS18L2 ACP1 TAGLN2 VBP1 ANXA1 ANKRD28 SIVA1 MT-ND2 MRPL52 EMC4 RPLP1 FTH1 TNFAIP2 CDK2AP2 RPS27L SMARCB1 SSR1 ATP6V0D1 HAT1 SRPRA PIM2 RNF7 CEBPA SYNGR2 MPEG1 COX7A2 BSG RPF2 COPS3 NREP MAGED1 SNRPB SMC4 HIBCH MT-ND4 C1D TXNL4A ATIC CXCR3 MANF NASP POMP HSPE1 MMADHC NDUFS6 CCT3 MRPS12 SOD2 SEC23B PPP1R14B MDH1 ALG5 SRI ERH SNX5 FXN SEC61B RPL36AL CCT5 MCM5 STMN1 MPST CNTLN STOML2 GNLY MAFB YWHAE SRSF9 SESN3 PSMB3 MT-ATP6 SLC31A2 DDX39A IL3RA BLNK APOBEC3G ERLEC1 MRPL16 CD59 MRPS16 TUFM GNG5 UBE2S LZTFL1 FGL2 YIF1A GPR160 NRGN PLXDC2 BLVRA DPAGT1 CD8B HSD17B10 VCP CEP128 SPI1 IFI44L SULF2 CFD CLIC1 HMGN2 PSMB7 MT-CO3 NDUFB8 KEAP1 XRCC6 PPIA TUBA4A TNFSF10 ORMDL2 CD86 RPL22L1 GHITM TRIO CDKN1A KDELR1 LTK ATP1B3 CSTA SNRPC PDHA1 CLEC4A MRPS23 COX6C LRPAP1 CSF1R PCNA CAMTA1 SPINT2 FOS CRYBG3 C9orf85 PPP1R7 GTF3C6 ACAA2 SERPINA1 SSR4 MRPS6 TWF2 EIF3I DAB2 FPR1 HLA-DRB5 NDUFB3 TMEM70 SPON2 UBB MCUR1 LYST CD36 NDUFA12 S100A4 GALNT1 NDUFS3 PGK1 AGPAT2 MRPL57 CDC26 TMEM179B NKIRAS2 NANS CLTA RANBP1 COX5A CFL1 LYAR ARPC5L TMT1A ARPC5 HNRNPC SEC14L1 MTCH2 CCND2 DNAJB9 DNPH1 LCP1 NDUFA1 TOP1 CD74 SRGN NDUFA2 PRADC1 RPS2 ISG20 HINT1 ILF2 IL18 ARPC1B ACOT8 PSMC3 SEC61G PRF1 NUDT5 TCF4 XBP1 CALR PPIB LMO4 OST4 NDUFA8 FKBP1A ETFA HM13 HLA-DPA1 AREG SSBP1 DAD1 DRC9 SURF4 B4GALT3 MAN1A1 ECHS1 JUP ZBTB38 ERP29 MRPS34 CCT6A NDUFB4 MNDA CANX SSNA1 NAA38 GPX1 ECI1 ATOX1 TMEM167A EBNA1BP2 SLC7A5 MRPL13 ZBP1 SSRP1 DERL1 GZMA SKA2 ALDOA MEF2C GOLGB1 LAMTOR1 DOCK5 RAN LSM2 PAK1 SLC3A2 KLF10 ROMO1 PMAIP1 DUSP2 SPCS1 CHAF1A TMED10 MT-ND3 TXNDC17 RAB31 PSMD8 REXO2 RNASEH1 AP1S2 SUB1 MRPL24 GAPDH ANKRD26 MIS18BP1 CHCHD1 EVI5 PGRMC1 DDOST RUVBL1 SCARB2 FLT3 GRN C1QBP YWHAH MRPL20 TOMM22 IFI6 GSTP1 VDAC2 CHCHD10 USP1 SF3B5 PLEK MTX1 CALU BCL2L11 MT-ND4L PLIN2 MGLL SCN9A EMC6 SMC1A LGALS2 RNF130 SEC13 SAT1 MT-CYB LMNA EIF6 POLR2L TMED5 UQCR10 PSMA4 VPS25 IER3 TMED9 HLA-DMB CLN6 HSP90B1 TAP1 CSF3R PKM ST14 CSF2RB TXNDC12 AK2 ZNF593 MAP1A TXNDC15 RPP25L ZCRB1 SNX3 SERPINB1 TMEM8B CD83 S100A11 PPBP SSR3 SNRPD2 ITGAE SLC39A3 NDUFS5 CSTB S100A6 PRDX5
Column: CTM2-12-e689-s010.xlsx-8e_Human-Unnamed_1
Caption: Supporting Information  Click here for additional data file

Paper: PMC8800483 (part 1 of 12)
